Paper: PMC11437564
Gene lists read by software from the paper's tables and supplementary files (Rummagene). Names were converted to human gene symbols, whatever the organism studied; row order is not kept.

Column: sj-docx-2-tam-10.1177_17588359241275421.docx-0-1021-gene_panel
Genes (119): EPHA5, ARHGAP29, PTPRK, AFF3, PDK1, ABCA13, IMPG1, ATM, CPS1, CNTN5, FOXA1, FMR1, FANCD2, PAX7, CBR1, CYBA, RANBP2, TPR, SRD5A2, PLK1, TLR4, DNMT3A, NCOR2, SETDB1, XPC, LAMA2, TSHZ2, BCOR, CACNA1D, RAD50, SUCLG1, NTRK1, ANKRD30A, BCL11A, CDKN2B, PABPC1, FGF23, EMSY, JAK1, ACTG1, EIF2AK3, ERRFI1, SLIT1, OPCML, ITK, TAF1L, PMS2, PRKCB, ASXL2, RUNX1, MUTYH, LRP5, POLD1, RHOH, KDM3B, CKS1B, SLX4, PPP1R17, MYO3A, SBDS, PIK3R3, TGFBR2, DPYD, IDH1, NSD3, HOXA13, CSMD1, ETV6, MSH3, H1-2, FAP, BIRC2, CTCF, TGFBR1, H3-3A, RPL22, MMP2, PTGS1, NTM, MAGOH, SOD2, MEF2C, NLRC3, BTLA, FXR1, HSPA8, MTHFR, ZIC3, PDE4DIP, ALK, ARAF, MDM2, USP6, MSH2, AURKB, TYR, KRAS, ELN, FGFR1, IGSF10, CYP3A5, DLC1, RET, GNAS, GKN2, NF2, GPC3, ABL1, CD33, TMPRSS2, EWSR1, H2BC11, SRC, CDC73, TSC2, SI, EPPK1, TCF4, CHD3

Column: sj-docx-2-tam-10.1177_17588359241275421.docx-0-Unnamed_1
Genes (118): MDM4, ITSN1, CD5L, SRGAP1, CACNA1E, PBX1, DMD, TPM3, FOXL2, CBR3, PDGFB, XRCC1, COL26A1, NTRK2, RAD51, AGO3, FGF3, FASLG, RHOT1, SCUBE2, PRKCI, MAML2, CLCC1, TMEM127, HSPD1, NOD1, BUB1, ZNF217, CTNNA1, ADGRA2, TGFBR3, PTPRO, EZR, MGA, LCP1, NTRK3, FYN, TSHZ3, TAL1, LRP1B, TYRP1, SMAD2, H3-5, KEL, DRGX, GRIN2A, JAK2, AXIN1, H1-3, SOS1, SDHA, CASP8, BCL11B, CSMD3, CNTNAP1, SF1, GLB1L3, HOXA3, FGFR2, SLIT2, POLE, EPHB2, EPS15, IKBKE, TCL1A, ANKRD30B, CYP19A1, AFF4, BLM, TRAF5, SUCLG2, PPP2R1A, OR11G2, ACTG2, DCC, WIPF1, SIN3A, CDH1, STAG2, MMP11, CDKN2C, USP8, MTRR, ARHGAP35, PIP5K1A, ATIC, ING1, H2BC12, BCL2L11, RHEB, PHF6, VEGFA, EGFR, PABPC3, PLXNA1, RASA1, ESR1, ABL2, BRCA1, IDH2, FN1, NCSTN, FANCG, MSH6, RPTOR, KMT2C, ABCB1, CREB3L1, PPARG, PTGS2, NAP1L1, ARID1A, BIRC3, NOTCH1, LRP6, MYC, CHD4, TLX3

Column: sj-docx-2-tam-10.1177_17588359241275421.docx-0-Unnamed_2
Genes (116): NAV3, SEC31A, PTK2, GLI1, ARID1B, AXIN2, SULT1A1, YBX1, LRTM3, FGFR3, IKZF1, KNSTRN, CBFB, TBL1XR1, RAD51B, HOXA9, BMPR2, BCL2A1, ACVR2A, BRAF, FANCM, MUC5B, RHOA, PC, PIK3CA, STAT3, MAP2K1, CDK12, VHL, MIB1, CEBPA, H1-4, MYCL, ARID4B, MPL, DDX3X, ATP12A, IFNG, U2AF1, CHD6, PLXNB2, TRERF1, SMAD4, VDAC2, RSPO2, PALB2, WNK1, CADM2, EXT1, PAG1, JARID2, CDA, ERBIN, NDRG1, CSNK1A1, ACVR1B, PKD1L2, SDHAF2, TMPRSS2, TCP11, FZD1, CTNNB1, F8, NUMA1, FOXP1, INHBA, GPX1, SOX10, PPP6C, HCLS1, TTF1, DTX1, MAML3, KIF5B, EIF3A, SRGAP3, SMAD3, RAF1, PDILT, FGF4, LEF1, TMEM132D, HSPH1, ZNF384, EPC1, FAT3, OR2T4, CYP1B1, CNTNAP5, BMPR1A, BRCA2, PTPRT, PRKDC, H2BC17, ELAC2, SLC16A1, FGFR1, NOTCH2, EPHB6, TGM2, RASGRP1, AHNAK, JAK3, FNDC4, MN1, POT1, HDAC1, MED12, LRRC7, ANKRD36B, ABCC1, RIT1, CLDN18, SF3A1, DNAH6, NOS3

Column: sj-docx-2-tam-10.1177_17588359241275421.docx-0-Unnamed_3
Genes (119): H3C2, PTPRU, PAK1, MLH1, CCNA1, SOX17, LGALS8, ACVRL1, KLB, COL1A1, POLQ, PRRX1, RAD51C, NQO1, CRLF2, THBS1, CSNK1G3, NUP107, FGFR4, SUZ12, AXL, CHEK1, ARID2, FGF6, TRIM24, PKHD1, RNF213, DDX5, FAM131B, ATP11B, KALRN, SMC1A, ERCC2, MYB, SMARCA4, NUTM1, NCOA4, RICTOR, MRE11, G3BP1, FOXA2, RSPO3, H2AC6, RBL1, FUBP1, MIOS, CAMTA1, FAT4, MYCN, CILK1, BRAF, SEMA3A, TEC, SF3A3, IFNGR1, HDAC4, BCL2L11, LRRK2, TNFAIP3, EME2, PER1, PRAM1, GRB7, PIK3CB, CYP1A1, CHD8, DNAJC11, CDH11, NOTCH3, CDK4, GLI2, EIF4G3, UBE2D2, EXT2, BRCA1, ABCC11, IKZF2, HOXC13, KDM5A, NBPF1, DUSP22, PMS1, OR4A15, TTL, MEN1, CLP1, WNT5A, INPP4A, CUL3, EPHA1, TBX15, VEZF1, BNC2, CBL, SRSF2, YY1AP1, MNDA, ARNT, MAP2K2, ZNF521, AKAP9, TNN, RET, FGFR2, SLC1A2, WT1, ERBB2, HCN1, NEB, PAX5, AKT1, PTPN13, APEX1, STK11, PPM1D, MAP3K13, FAS, PCDH18, SDHB

Column: sj-docx-2-tam-10.1177_17588359241275421.docx-0-Unnamed_4
Genes (119): ASCL4, SUFU, HDAC9, UBR5, SMC1B, BCL3, SPEN, ESR2, INPP5D, CAPN7, CYLD, RAB35, AKT2, NOTCH4, FGFR3, KLF4, NOTCH2, MS4A1, G3BP2, SDHC, MET, ADAM29, FH, IKZF3, FOXO3, BRD4, LYN, ERBB3, MYD88, B2M, MAP2K4, DNM2, FKBP5, PRX, SVEP1, ZBTB16, IFITM1, TBX22, MNX1, ALB, MKI67, PRKAR1A, PBRM1, HGF, PIK3CG, SEMA3E, PGR, FCGR1A, KDM5C, TOP1, BRCA1, ROBO1, VIM, GRM3, SMARCB1, COL2A1, BPTF, GAB2, RAD51D, PAK3, CSNK2A1, DYSF, PCLO, PTPN2, ZNF638, NFATC4, APOBEC3B, LIFR, MAPK3, THBS2, ABCC2, HOXD11, CCNB3, CDK6, CYP2A13, ATP1A1, OR4C6, ROS1, GLI3, KAT6A, DEK, CRNKL1, POLR2B, TUBA3C, C1QA, MLH3, H2AC11, ELF1, PRDM1, SLC22A16, RINT1, RECQL4, FAT1, TNPO1, PLAC8, IGF1R, CDH18, WSCD2, TENM3, NUP210, H4C9, EP300, SRSF7, ASXL1, NR1I2, CHEK2, NCAM2, XPO1, SF3B1, EZH2, CCND1, PMS2, MYBL2, CHD9, TRIM58, CLSPN, EPHA4, FAM135B, RUNX1T1

Column: sj-docx-2-tam-10.1177_17588359241275421.docx-0-Unnamed_5
Genes (116): SMARCE1, ABCG2, PRKN, ATP2B3, CDK8, OR5L2, AMOT, RUNX2, ASH1L, HECW1, MAP3K1, REL, H2AC16, NTRK1, CYP2C19, HOXD13, WASF3, CIC, SLC67A1, NR2F2, ELOC, WWOX, CCT3, CDH23, PRDM16, GSK3B, ADAMTS5, PTCH1, KIF5B, IL1RAPL1, MYH10, PLAG1, GMPS, SFPQ, ADGRL2, KLHL6, NBN, NFE2L2, MSH2, SDHD, BAP1, THRAP3, IFITM3, ARAP3, DAXX, SMURF2, FCGR2B, DNMT1, ETS1, PCSK6, HLF, FOXQ1, XRCC2, NUP98, TOP2A, PSG2, CTLA4, RAC1, ELF3, RSPO2, DHX35, CCND2, KAT6B, ZNF750, NCF2, MPO, ERBB4, INPPL1, COL5A1, TOP2B, EPAS1, MCC, ZC3H11A, PIK3R1, FLG, IL7R, FLCN, C1S, POM121, UGT1A1, BCL9, CD74, HNF1A, MRTFA, SEMA6A, PHF1, BRCA2, TRIO, SSX1, ATM, CLTC, GALNT12, PTPRB, PCK1, TUBB3, CRTC1, EPHA7, SYK, KDM6A, GABRA6, NPM1, FAT2, SYNCRIP, ROBO2, LZTS1, TERT, SPOP, RAF1, AKT3, CARD11, RNASEL, AMER1, CHFR, EBF1, BRD2, MITF

Column: sj-docx-2-tam-10.1177_17588359241275421.docx-0-Unnamed_6
Genes (116): FCRL4, SERP2, KIT, KCNJ5, PTCH2, TUSC3, CYP2C8, EPHB1, HERC2, XRCC3, BAZ2B, SERPINB3, BCLAF1, GATA3, SMO, FRG1, KDR, IRF4, TBX3, SNCAIP, GATA2, BRD4, RARA, ADCY1, TFDP1, ASMTL, ECT2L, FLT1, PREX2, NRAS, IL21R, PARP1, FLI1, SPRR3, HOXB13, SLC22A2, PCSK7, NTRK2, ROBO3, PTPRD, HMCN1, NFE2L3, CTNNA2, SYNE1, CHI3L1, GSTM5, NCF4, LPP, TCERG1, ZNF804B, MLH1, BARD1, MYH11, ALK, MAPK1, EGFR, MSH4, KLK1, PIK3C2A, MSH3, CNOT3, SGCZ, TJP1, PIK3R2, C3orf70, CCND3, CRYBG3, TP53, UMPS, EPCAM, ELF4, CASP1, COL5A2, H2AC17, NR4A2, RAC2, DDR1, OR6F1, HSD3B1, PSIP1, ACACA, WDR90, RNF43, ETV1, ERCC1, FBXW7, SLC34A2, INPP4B, POM121L12, WWP1, IGF2, GNA12, ZFP36L1, RELN, MCM3, CCT5, NCOR1, DOCK2, PLCB1, DHX9, PDCD1LG2, MACF1, ANGPT1, ATR, CDK13, STAG1, TRPC5, OBSCN, RXRA, ABRAXAS1, TP53BP1, NUTM2A, CREBBP, ARFGEF1, CDKN1A, BRD3

Column: sj-docx-2-tam-10.1177_17588359241275421.docx-0-Unnamed_7
Genes (116): TCF12, FGF10, RYR1, ZNF814, CCT6B, PTPRF, IRF6, TRRAP, AFF1, PTEN, TFDP2, KRTAP5-5, APC, BCL2, SOX2, LRP2, MYH14, SNTG1, DDR2, EML4, KCNQ2, ACIN1, EEF1A1, BRIP1, ARFGEF2, NDUFA13, DIAPH1, FCGR2A, PASK, OGDH, POTEG, PDGFRA, MLH3, NSD1, CASQ2, RFC1, COL5A3, PRF1, TCF7L2, MSN, CSF1, PMS1, PSMB1, CTNND1, GSTP1, FANCA, MLLT3, IGF2R, ZFP36L2, UPF3B, TLE1, RB1, ASPM, SH3PXD2A, WWP2, STAT1, CRKL, TENT5C, CCNE1, ANK3, SPSB4, EPHB4, PIK3C2B, TP73, MAX, FRMPD4, GFRAL, NTRK3, CNOT4, HEY1, RAD21, ELL, TAF1, PLCG1, ETV5, IRF2, CHN1, HNRNPDL, MDH2, ATRX, MSH6, ROCK1, FLNC, LSMEM1, BCORL1, HSD3B2, BRSK1, DOCK7, PDCD1, WDTC1, GNA11, IL6, P2RY8, KEAP1, MAML2, MAD1L1, SERPINA7, ROS1, GNA13, SLC22A3, NRP2, TERT, NCK1, CHD1, CYP2D6, NIN, BBS9, HRAS, ZFHX3, TXNIP, ERCC3, CDKN1B, SERPINB4, FLT3, TP63, EPHA2

Column: sj-docx-2-tam-10.1177_17588359241275421.docx-0-Unnamed_8
Genes (114): ELMO1, ACTB, GNG2, TLL2, TFE3, BRINP3, PRKAA1, TYMS, HIP1, PDGFRB, SHH, MTOR, CUX1, CSF1R, SETBP1, GUSB, EPOR, NSD2, CD274, NTHL1, P4HB, XBP1, GIGYF1, RPGR, ERG, MYH9, MCL1, CD22, SLCO1B3, AURKA, BRWD1, FUS, POU2AF1, DIS3L2, RYR2, RPS6KB1, CDKN2A, MET, EPHA3, PTPN11, IRS2, SOX9, FMN2, TCF3, DOT1L, USH2A, NCOA2, LRP4, PLCG2, AFF2, ETV6, PIK3C2G, EGR3, MSR1, PAX3, ANKRD27, MAGI2, TAF15, CNTN1, SETD2, BTK, CYP3A4, PSMB5, PDCD11, ZFPM2, NRXN1, CIITA, TSC1, GNAQ, HSP90AA1, PDGFRA, COPS2, MECOM, RGS3, OMD, C8orf34, BCAS1, ZMAT3, FANCC, SNX29, FCGR3A, KIT, DICER1, RBM10, NF1, MLLT6, TET2, H2BC5, PMS2, HOXA11, HSP90AB1, TSHR, ARHGAP26, FLT4, PTPRJ, NKX3-1, RAD54B, IGLL5, FGF14, KMT2A, CHD1L, AR, BCR, BCL2L1, TPM3, ITGB3, CSF3R, STAT5A, ASTN1, IL6ST, L3MBTL1, SPTA1, CBLB, KDM2B
